Paper: PMC8689648
Gene lists read by software from the paper's tables and supplementary files (Rummagene). Names were converted to human gene symbols, whatever the organism studied; row order is not kept.

Column: cs1c03330_si_002.xlsx-Sheet1-Protein_Name
Caption: cs1c03330_si_002.xlsx
Genes (51): ABLIM1 ACBD6 AIFM2 AIFM3 ANGPTL4 ANGPTL7 ANXA13 ARF6 ARHGAP22 ARL11 ARMC3 ASB6 CADM4 CHURC1 CIMAP1D CT45A5 CYS1 DBNDD1 DEFB1 DENND10 ERICH5 FBXO17 FEM1A GPRC5C HAVCR2 HPCA LRATD1 LRATD2 MARCKSL1 MBP MEAK7 MGRN1 MGST3 MIIP NCS1 PEX19 PHETA2 PRPS1 PRPS2 PSD2 PTGES3 PURG RFTN2 RP2 S100A2 SLC31A1 SPSB4 TGFB1 TUSC2 UBTD1 ZNRF1
